Paper: PMC3173980
Source: Rummagene, which extracts columns of genes from supplementary tables. Genes are given as human symbols even where the study used another organism, and not in the table's order.

Column: nihms182585.nxml--Unnamed_0
Caption: CD8 T cells, CD69 and CD95 were expressed on more than 90% of cells (**Table 1**)  Expression of activation markers on CD4 and CD8 T cells from cervico-vaginal and tonsillar tissueCD4CD25HLA-DRCD38CD57CD95CD8
Genes (5): B3GAT1, CD38, CD4, CD8A, FAS
